Gene lists read by software from the paper's tables and supplementary files (Rummagene). Names were converted to human gene symbols, whatever the organism studied; row order is not kept.

Genes (11): CCL25, PIK3AP1, HSD11B1, CLEC4G, CRP, MASP1, DNER, LILRB4, HGF, IL6, IL6R
Column: mmc3.xlsx-ST6-ST6_Association_between_genetically_instrumented_plasma_protein_levels_and_endometrial_cancer_risk

Genes (8): MASP1, LILRB4, CLEC4G, CCL25, PIK3AP1, IL6R, HGF, DNER
Column: mmc3.xlsx-ST7-ST7_Colocalization_results_for_proteins_instrumented_using_cis_variants

Paper: PMC11418138
